Paper: PMC4065786
Source: Rummagene, which extracts columns of genes from supplementary tables. Genes are given as human symbols even where the study used another organism, and not in the table's order.

Column: v1.xml-Table_1-HSPG
Genes (8): SDC2, CD44, SDC3, SDC1, SDC4, GPC5, GPC3, GPC1
